Paper: PMC5110366
Source: Rummagene, which extracts columns of genes from supplementary tables. Genes are given as human symbols even where the study used another organism, and not in the table's order.

Column: v1.xml-Table_1-Unnamed_0
Genes (7): CD33 CD47 CD96 CLEC12A DPP4 HAVCR2 IL3RA
